Paper: PMC5025555 (part 7 of 25)
Source: Rummagene, which extracts columns of genes from supplementary tables. Genes are given as human symbols even where the study used another organism, and not in the table's order.

Column: 12864_2016_3077_MOESM2_ESM.xlsx-Sheet_S5-Unnamed_40
Genes (705): ABT1, ADAM8, ADNP, ADNP2, AEBP1, AFF4, AHRR, AKNA, AKT1, ALX3, APBB1, APBB2, APEX1, ARHGEF2, ARID3A, ARID3B, ARRB1, ARRB2, ASPSCR1, ATF1, ATF3, ATF4, ATOH1, ATOH8, BACH1, BACH2, BARHL1, BARHL2, BARX1, BAZ1B, BAZ2A, BBX, BCL11B, BCL3, BCL6, BCLAF1, BCOR, BEX1, BHLHE40, BMP7, BMPR1A, BNC1, BNC2, BPTF, BRF1, BTG2, CAMK1D, CAMK1G, CAPN3, CARD11, CARD14, CASK, CASZ1, CBFB, CBX5, CC2D1B, CCND2, CCND3, CD19, CDCA7, CDCA7L, CDK5, CDK9, CDKN2A, CDX1, CDX2, CDYL, CEBPA, CEBPB, CEBPD, CERS2, CERS5, CFAP20, CHD4, CITED2, CITED4, CLOCK, CMIP, CMKLR1, CNOT7, CREB3, CREB3L1, CREB3L2, CREB3L4, CREB5, CREBBP, CREBRF, CREG1, CREM, CRX, CRY1, CSRNP1, CTBP1, CTDP1, CTNNB1, CUX1, CUX2, DAB2IP, DACT1, DACT2, DAP, DBP, DBX1, DCSTAMP, DDX3X, DEAF1, DHX9, DIDO1, DLX1, DLX2, DLX5, DLX6, DMAP1, DMBX1, DMRT3, DMRTA1, DMRTB1, DPF1, DRAP1, DYNC2I1, DYRK2, E2F1, E2F2, E2F3, E2F5, EBF2, EBF3, EBF4, EDEM2, EEF1A1, EEF1AKMT3, EGR1, EGR3, EGR4, EHF, ELF2, ELF3, ELF4, ELK3, ELK4, ELOB, EMX1, EMX2, EN1, EN2, ENC1, ENO1, ERCC4, ERG, ESR2, ESRRA, ETHE1, ETS1, ETS2, ETV1, ETV2, ETV3, ETV4, ETV6, EVX2, FBXW7, FLI1, FLNA, FOS, FOSB, FOSL1, FOSL2, FOXA2, FOXB1, FOXC1, FOXD1, FOXD2, FOXD3, FOXE1, FOXF1, FOXF2, FOXG1, FOXH1, FOXJ1, FOXJ2, FOXJ3, FOXK1, FOXK2, FOXL1, FOXN2, FOXO1, FOXO3, FOXO6, FOXP1, FOXP2, FOXP4, FOXQ1, FOXS1, FZD1, FZD2, FZD4, GABPB1, GAS6, GAS7, GATA2, GATA3, GATA4, GATA5, GATA6, GATAD2A, GBX1, GBX2, GFI1, GFI1B, GLI1, GLI2, GLI3, GLIS2, GLIS3, GPBP1L1, GRHL2, GRHL3, GSC, GSK3B, GTF2A1, GTF2A1L, GTF2E2, GTF2H1, GTF2H5, GTF2I, GTF2IRD1, GTF3C1, HAND1, HAND2, HCFC1, HDAC2, HDAC7, HDAC9, HES1, HES3, HES4, HES6, HES7, HEY1, HIC1, HIF3A, HIPK2, HIVEP1, HIVEP2, HMBOX1, HMG20A, HMGA1, HMGA2, HMOX1, HMX1, HMX3, HNF1B, HNF4G, HNRNPD, HNRNPK, HOXA2, HOXB1, HOXB4, HOXB7, HOXC12, HOXC13, HOXC4, HOXD8, HRAS, HTT, ID1, ID2, ID3, IFI16, IKBKB, IL10, IRAK1, IRAK3, IRF1, IRF5, IRF7, IRF8, IRF9, IRX1, IRX2, IRX3, IRX4, IRX5, ISL1, ISL2, IVNS1ABP, IWS1, JMY, JUN, JUNB, JUND, JUP, KAT2A, KAT2B, KAT5, KAT6A, KAT6B, KCTD1, KCTD15, KDM3A, KDM5B, KIF7, KIRREL1, KLF10, KLF11, KLF12, KLF13, KLF15, KLF3, KLF4, KLF6, KLF7, KLF9, LBX1, LBX2, LCOR, LDB1, LEF1, LHX1, LHX2, LHX4, LHX5, LHX8, LMO2, LMO3, LMO4, LMX1A, LMX1B, LRP8, LZTS1, MAD2L2, MAF, MAFA, MAFF, MAFG, MAFK, MAP3K7, MAPK14, MAPK3, MAPK7, MAPK8, MAPK9, MAX, MAZ, MDFI, MDM2, MECOM, MED24, MEF2C, MEF2D, MEIS1, MEIS2, MEIS3, MEOX1, METTL21A, MLLT10, MLX, MMP14, MNT, MNX1, MORF4L1, MORF4L2, MRPL36, MSX2, MTDH, MYBL2, MYC, MYCN, MYNN, MYOD1, MYOG, NAB1, NAB2, NACC2, NCOA1, NCOA6, NEUROD1, NEUROG1, NEUROG2, NFAT5, NFATC1, NFATC2, NFATC3, NFATC4, NFE2L3, NFIA, NFIB, NFIL3, NFIX, NFKB1, NFKB2, NFKBIA, NFX1, NFYA, NFYC, NKX2-2, NKX2-3, NKX2-4, NKX2-5, NKX2-8, NKX6-3, NLK, NLRP12, NOCT, NODAL, NPAS4, NR1D1, NR1D2, NR1H2, NR2C1, NR2C2, NR2F1, NR2F2, NR2F6, NR3C1, NR3C2, NR4A2, NR4A3, NR6A1, NRF1, NTHL1, OCA2, OLIG3, ONECUT1, ONECUT2, ORAI1, ORC6, OSR1, OTP, OTX1, OVOL1, PARD6A, PARP10, PATZ1, PAX2, PAX3, PAX5, PAX7, PBX1, PBX3, PBXIP1, PCBD1, PDLIM1, PDX1, PELI1, PER1, PER2, PHC2, PHF20, PHOX2A, PIAS1, PIM1, PITX2, PKD1, PKNOX1, PKNOX2, PLPP3, POGZ, POLR1G, POLR2B, POLR2E, POU3F1, POU3F2, POU3F3, POU5F2, POU6F1, PPARA, PPARGC1A, PRCC, PRDM1, PRDM14, PRDM16, PRDM5, PRKCD, PRKCE, PRKCH, PRKCZ, PRKD1, PRKD2, PRMT2, PROX1, PRRX1, PSMA6, PTCH1, PTEN, PURA, RARA, RARG, RBPJ, RCAN1, RCOR1, RCOR2, RELA, RELB, RELT, RERE, REST, RFX3, RFX4, RIPK1, RIPK2, RIPK4, RPS27A, RPS6KA1, RPS6KA5, RREB1, RUNX3, RUVBL2, RXRA, SALL1, SALL3, SALL4, SATB2, SCAND3, SCAP, SCARF1, SCGB3A1, SCMH1, SCRT1, SEBOX, SFRP5, SGK1, SHH, SIAH1, SIK1, SIM1, SIM2, SIN3A, SIRT1, SIRT6, SIX1, SIX2, SIX4, SIX5, SKI, SKOR1, SLC2A4RG, SMAD2, SMAD3, SMAD6, SMAD7, SNAI1, SNAI3, SNAPC2, SOHLH2, SOX1, SOX11, SOX12, SOX13, SOX14, SOX17, SOX2, SOX21, SOX5, SOX6, SOX9, SP110, SP2, SP3, SP7, SP8, SPEN, SRCAP, SREBF1, SRF, SRI, STAT5A, SUB1, SUPT3H, TACC1, TACC3, TAF12, TAF1C, TAF4, TAF6L, TAL1, TBL1X, TBPL1, TBR1, TBX1, TBX18, TBX2, TBX20, TBX3, TBX4, TBX5, TCEAL1, TCF12, TCF20, TCF21, TCF25, TCF3, TCF7, TCF7L2, TCFL5, TEAD1, TEAD2, TEAD3, TEAD4, TEF, TFAP2A, TFAP2C, TFAP4, TFCP2L1, TGIF1, TGIF2, TLE1, TLE4, TLX3, TNFRSF11A, TNIP2, TONSL, TRAF1, TRAF2, TRAF3, TRAF6, TRERF1, TRIB1, TRIM13, TRIM27, TRIM62, TRIM8, TRPS1, TSC22D1, TSC22D2, TSC22D3, TSC22D4, TSHZ2, TSHZ3, TUT4, TWIST1, TWIST2, UBC, UBE2I, UBE2V1, UBR5, UBTF, UFL1, UNCX, URI1, USF2, VAV1, VAX1, VEGFA, VEZF1, WFS1, WNT1, WNT3A, WNT5A, WT1, WWTR1, XPO1, XRCC6, YAP1, YBX1, YEATS4, YWHAZ, YY1, ZBTB1, ZBTB16, ZBTB17, ZBTB35, ZBTB48, ZC3H12A, ZEB1, ZEB2, ZFHX3, ZFP36L1, ZFP36L2, ZFP42, ZFPM1, ZHX2, ZIC1, ZIC2, ZIC3, ZKSCAN5, ZMYM2, ZMYND8, ZNF217, ZNF225, ZNF250, ZNF274, ZNF311, ZNF367, ZNF397, ZNF398, ZNF423, ZNF436, ZNF438, ZNF446, ZNF467, ZNF496, ZNF518B, ZNF521, ZNF525, ZNF621, ZNF668, ZNF696, ZNF789, ZNF814, ZNF83, ZNF90, ZSCAN10, ZSCAN22, ZSCAN5B

Column: 12864_2016_3077_MOESM2_ESM.xlsx-Sheet_S5-Unnamed_41
Genes (826): AATF, ABT1, ADNP, ADNP2, AEBP1, AFF4, AHRR, AKNA, ALK, ALX4, ANXA3, APBB2, APEX1, AR, ARHGEF2, ARID3A, ARID3B, ARID5A, ARRB1, ARX, ASH1L, ATF1, ATF3, ATF4, ATF7IP, ATOH1, BACH1, BACH2, BARHL1, BARHL2, BARX1, BATF3, BAZ2A, BCL10, BCL11B, BCL3, BCL6, BCLAF1, BCOR, BEX1, BHLHE22, BHLHE40, BMAL1, BMP7, BMPR1A, BNC2, BPTF, BRD3, BSX, BTG2, CAMK1G, CAMK2A, CARD11, CASZ1, CBFA2T3, CBX5, CC2D1B, CCND1, CCND2, CCND3, CD19, CD34, CDCA4, CDCA7, CDCA7L, CDK5, CDK9, CDX2, CEBPA, CEBPB, CEBPD, CEBPE, CEBPG, CEP162, CERS2, CERS4, CFLAR, CHCHD3, CHD4, CITED2, CITED4, CLU, CMIP, CMKLR1, CNBP, CNOT7, COMMD1, CREB3, CREB3L1, CREB3L2, CREB3L4, CREB5, CREBBP, CREBRF, CREM, CRTC3, CRX, CRY1, CSNK2A1, CSRNP1, CTDP1, CTH, CTNNB1, CTNNBIP1, CTNND1, CUX1, CUX2, CYTL1, DAB2IP, DACT1, DACT2, DAP, DBP, DBX1, DCSTAMP, DDX3X, DEAF1, DHX9, DIDO1, DLX1, DLX2, DLX4, DLX6, DMAP1, DMBX1, DMRT3, DMRTA1, DMRTB1, DPF1, DUSP26, DYNC2I1, DYRK2, E2F2, E2F3, E2F5, E2F6, E2F8, EBF2, EBF3, EDEM2, EEF1A1, EGR1, EGR3, EGR4, EHF, ELF2, ELF3, ELF4, ELK3, ELK4, ELOB, EMX1, EMX2, EN1, EN2, ENC1, ENO1, EOMES, EP300, ERCC4, ESR1, ESRRA, ESRRB, ETS1, ETS2, ETV1, ETV2, ETV3, ETV4, ETV6, EVX1, EVX2, EYA2, FAM170A, FHL2, FLI1, FLNA, FOS, FOSB, FOSL2, FOXA2, FOXA3, FOXB1, FOXB2, FOXC1, FOXC2, FOXD2, FOXD3, FOXE1, FOXF1, FOXF2, FOXG1, FOXH1, FOXI1, FOXJ1, FOXJ2, FOXJ3, FOXK1, FOXK2, FOXL1, FOXL2, FOXN4, FOXO1, FOXO3, FOXO4, FOXO6, FOXP1, FOXP2, FOXP4, FOXQ1, FOXS1, FUBP1, FZD2, GABPB1, GAS6, GAS7, GATA2, GATA3, GATA4, GATA6, GATAD1, GATAD2A, GBX2, GFI1, GFI1B, GLI1, GLI2, GLI3, GLI4, GLIS2, GLIS3, GPBP1L1, GRHL2, GRHL3, GSC, GSK3B, GTF2A1, GTF2B, GTF2E2, GTF2F1, GTF2I, GTF2IRD1, GTF3C5, HAND1, HAND2, HBP1, HCFC1, HDAC4, HDAC5, HDAC7, HDAC9, HELT, HES1, HES3, HES4, HES6, HESX1, HEY1, HEY2, HIC1, HIF3A, HIPK2, HIVEP1, HIVEP2, HIVEP3, HLX, HMG20A, HMGA1, HMGA2, HMOX1, HMX1, HMX3, HNF1B, HNF4A, HNRNPK, HOXA2, HOXB1, HOXB4, HOXB7, HOXB9, HOXC13, HOXC4, HOXC9, HOXD1, HOXD10, HOXD4, HRAS, HSF4, HTT, ID1, ID2, ID3, IKZF4, IL10, IL1B, IL5, INSM1, IRF1, IRF2, IRF7, IRX1, IRX2, IRX3, IRX4, IRX5, ISL1, ISL2, ISX, IVNS1ABP, IWS1, JAZF1, JDP2, JUN, JUNB, JUND, JUP, KAT2B, KAT5, KAT6A, KAT6B, KAT8, KCTD15, KDM3A, KDM5B, KIRREL1, KIT, KLF1, KLF10, KLF11, KLF12, KLF13, KLF14, KLF15, KLF16, KLF2, KLF4, KLF6, KLF7, KLF9, KRAS, LBX1, LBX2, LCOR, LDB1, LDB2, LEF1, LHX1, LHX2, LHX4, LHX5, LHX8, LHX9, LIF, LMO3, LMO4, LMX1A, LMX1B, LRP8, LZTS1, MACROH2A1, MAD2L2, MAF, MAFB, MAFF, MAFG, MAFK, MAP3K7, MAPK10, MAPK11, MAPK9, MAX, MAZ, MDFI, MDM2, MECOM, MECP2, MED13, MED14, MED17, MED27, MED30, MEF2C, MEF2D, MEIS1, MEIS2, MEIS3, MEOX1, METTL21A, MID1, MITF, MIXL1, MKX, MLLT10, MNT, MNX1, MORF4L2, MRPL36, MSC, MSRB2, MSX1, MSX2, MTA2, MTDH, MTF2, MXI1, MYB, MYBL2, MYC, MYCN, MYNN, MYT1, NAB2, NANOG, NANOGP8, NCOA1, NCOA6, NEUROD1, NEUROD2, NEUROG1, NEUROG3, NFAM1, NFAT5, NFATC1, NFATC2, NFATC3, NFATC4, NFE2L1, NFE2L3, NFIA, NFIB, NFIC, NFIL3, NFIX, NFKB2, NFKBIA, NFKBID, NFKBIE, NFYA, NHLH2, NKX1-2, NKX2-1, NKX2-2, NKX2-3, NKX2-6, NKX6-1, NLK, NLRP12, NOCT, NOD2, NODAL, NPAS2, NPAS4, NPM1, NR1D1, NR1H2, NR1I2, NR2C2, NR2E1, NR2F1, NR2F6, NR3C1, NR3C2, NR4A2, NR4A3, NR5A1, NR5A2, NR6A1, NRF1, NTRK1, OCA2, OLIG3, ONECUT1, ONECUT2, ONECUT3, OPTN, ORAI1, ORAI3, OSR1, OTP, OTX1, OTX2, OVOL1, PARD6A, PARP1, PARP10, PATZ1, PAX2, PAX3, PAX5, PAX6, PAX7, PAX8, PAX9, PBX1, PBX3, PCBD1, PDLIM1, PDX1, PER1, PER2, PFDN1, PHC2, PHF20, PHOX2B, PIAS1, PIGM, PIM1, PITX1, PITX2, PKHD1, PKNOX1, PKNOX2, PLPP3, PMF1, POLR1G, POLR2C, POLR2E, POU2F1, POU3F1, POU3F2, POU3F3, POU3F4, POU4F2, POU4F3, POU5F1, POU5F1B, PPARGC1A, PPP1R13L, PRCC, PRDM1, PRDM14, PRDM16, PRKAA1, PRKCA, PRKCD, PRKCH, PRKCQ, PRKCZ, PRKD1, PRKD2, PRMT2, PRNP, PROX1, PSIP1, PSMA6, PTCH1, PTHLH, PTTG1, RAB23, RAD23B, RARA, RARG, RBFOX2, RBL1, RBPJ, RBPJL, RCOR1, RCOR2, REL, RELB, RELT, RERE, REST, REXO4, RFX3, RFX4, RFX5, RFX8, RFXAP, RGCC, RIPK1, RIPK2, RIPK4, RLIM, RNF19A, RNF4, RORA, RORB, RPS6KA1, RPTOR, RREB1, RUNX1T1, RUNX3, RXRA, SALL1, SALL2, SALL3, SALL4, SATB2, SCAND3, SCARF1, SCGB3A2, SCRT1, SF1, SHH, SIAH1, SIGIRR, SIM1, SIM2, SIN3A, SIRT1, SIX1, SIX2, SIX3, SIX4, SIX5, SIX6, SKOR1, SLC2A4RG, SMAD2, SMAD3, SMAD4, SMAD6, SMAD7, SMARCB1, SMARCD3, SMO, SNAI1, SNAI3, SNAPC2, SNAPC5, SND1, SOHLH2, SORT1, SOST, SOX1, SOX11, SOX12, SOX13, SOX14, SOX15, SOX17, SOX2, SOX21, SOX3, SOX30, SOX4, SOX5, SOX8, SOX9, SP1, SP140, SP3, SP4, SP5, SP8, SP9, SPIB, SPOPL, SRCAP, SREBF1, SREBF2, SRF, ST18, STAT1, STAT3, STAT4, STK4, STRN3, SUB1, SUMO1, SUPT3H, TAB2, TACC1, TADA2A, TAF10, TAF4, TAF6L, TBK1, TBL1X, TBPL1, TBR1, TBX1, TBX15, TBX19, TBX2, TBX20, TBX22, TBX3, TBX4, TBX5, TBXT, TCEA2, TCEAL1, TCF20, TCF25, TCF3, TCF4, TCF7L1, TCF7L2, TCFL5, TEAD1, TEAD2, TEAD3, TEAD4, TEF, TFAP2A, TFAP2C, TFAP2E, TFAP4, TFB1M, TFCP2L1, TFDP3, TFEC, TGFBR3, TGIF1, TGIF2, THBS1, TICAM1, TLE1, TLE4, TLR3, TLX3, TMEM229A, TNFAIP3, TNFRSF11A, TNFSF13B, TNIP2, TRAF2, TRAF3, TRAF5, TRERF1, TRIB1, TRIB2, TRIM13, TRIM22, TRIM25, TRIM27, TRIM32, TRIM38, TRIM62, TRIM8, TRPS1, TSC22D1, TSC22D2, TSC22D3, TSHZ3, TUT4, TWIST1, UBC, UBE2I, UBR5, UBTF, UNCX, URI1, USF2, USP7, VAV1, VAX1, VAX2, VEGFA, VENTX, WDR11, WFS1, WNT3A, WNT5A, WT1, WWTR1, XCL1, XPC, YAP1, YBX1, YEATS4, YWHAZ, YY1, ZBTB17, ZBTB20, ZBTB25, ZBTB35, ZBTB38, ZBTB48, ZC3H12A, ZEB2, ZFHX3, ZFP36L1, ZFP36L2, ZFP42, ZFPM1, ZHX2, ZIC1, ZIC2, ZIC3, ZKSCAN2, ZKSCAN4, ZKSCAN5, ZMYM2, ZMYND8, ZNF157, ZNF165, ZNF202, ZNF217, ZNF225, ZNF24, ZNF274, ZNF280C, ZNF292, ZNF302, ZNF311, ZNF320, ZNF367, ZNF384, ZNF397, ZNF398, ZNF423, ZNF436, ZNF438, ZNF449, ZNF484, ZNF496, ZNF518B, ZNF565, ZNF621, ZNF622, ZNF639, ZNF668, ZNF696, ZNF711, ZNF789, ZNF808, ZNF814, ZNF83, ZNF836, ZSCAN10, ZSCAN2, ZSCAN22, ZXDC

Column: 12864_2016_3077_MOESM2_ESM.xlsx-Sheet_S5-Unnamed_42
Genes (792): ABT1, ADAM8, ADD1, ADNP, ADNP2, AEBP1, AHRR, AIP, AKT1, ALK, ALX1, ALX4, AMH, ANXA3, APBB2, APEX1, AR, ARHGEF2, ARID3A, ARID4A, ARID5B, ARNT2, ARRB1, ARX, ASCL2, ASH1L, ASPSCR1, ATF1, ATF3, ATF4, ATOH8, BACH2, BARHL1, BARHL2, BARX1, BATF3, BAZ1B, BAZ2A, BCL11B, BCL3, BCL6, BCOR, BHLHA9, BHLHE22, BHLHE40, BHLHE41, BMP7, BMPR1A, BNC1, BNC2, BPTF, BRD3, BRF1, BRF2, BTG2, BUD31, CAMK1D, CAPN3, CASK, CASZ1, CAVIN1, CBFA2T2, CBFA2T3, CBFB, CBL, CC2D1B, CCND1, CCND2, CCND3, CDCA4, CDCA7L, CDH1, CDK2, CDK5, CDK9, CDX2, CDYL, CEBPA, CEBPB, CEBPD, CERS2, CERS4, CERS5, CHD4, CITED1, CITED2, CLOCK, CMIP, CNOT8, CREB1, CREB3, CREB3L1, CREB3L4, CREB5, CREBBP, CREBRF, CREM, CRTC1, CRTC3, CRX, CSNK2A1, CSNK2A2, CSNK2B, CSRNP1, CTBP1, CTDP1, CTNNB1, CTNNBIP1, CTNND1, CUX1, CUX2, CYLD, DACH1, DACT2, DAP, DBP, DBX1, DDX3X, DEAF1, DEDD2, DGKQ, DIDO1, DLX2, DLX4, DLX5, DLX6, DMBX1, DMRT1, DMRT3, DMRTA2, DMRTB1, DPF1, DRGX, DYNC2I1, DYRK2, E2F1, E2F3, E2F5, EBF3, EBF4, EEF1A1, EGR1, EGR3, ELF2, ELF3, ELF4, ELK4, ELOA, ELOB, EMX1, EMX2, EN1, EN2, ENO1, EOMES, EP300, EPAS1, ESRRB, ETS1, ETS2, ETV1, ETV2, ETV3, ETV3L, ETV4, ETV5, ETV6, EVX1, EVX2, EYA2, FEV, FHL2, FLNA, FOS, FOSB, FOSL2, FOXA2, FOXB1, FOXB2, FOXC1, FOXC2, FOXD1, FOXD2, FOXD3, FOXE1, FOXE3, FOXF1, FOXF2, FOXG1, FOXH1, FOXJ1, FOXJ2, FOXK1, FOXK2, FOXL2, FOXN3, FOXO1, FOXO3, FOXO6, FOXP1, FOXP2, FOXP4, FOXQ1, FZD1, FZD4, GAS6, GATA2, GATA3, GATA4, GATA5, GATA6, GATAD1, GATAD2A, GBX1, GBX2, GCFC2, GFI1, GLI1, GLI2, GLI3, GLI4, GLIS2, GLIS3, GPBP1, GRHL1, GRHL2, GSC, GSK3B, GSX1, GSX2, GTF2A1, GTF2A1L, GTF2H1, GTF2H5, GTF2I, GTF2IRD1, GTF3A, HAND1, HAND2, HCFC1, HDAC3, HDAC5, HDAC7, HELT, HES1, HES2, HES3, HES4, HES5, HES6, HES7, HEY1, HEY2, HHEX, HIC1, HIF3A, HIVEP1, HIVEP2, HIVEP3, HMGA1, HMGA2, HMGB1, HMOX1, HMX1, HMX2, HNRNPD, HNRNPK, HOXA1, HOXA11, HOXA2, HOXA3, HOXB1, HOXB2, HOXB4, HOXB5, HOXB7, HOXB9, HOXC12, HOXC4, HOXC5, HOXC8, HOXC9, HOXD1, HOXD11, HOXD4, HOXD9, HR, HRAS, HTT, ID1, ID2, ID3, IKBKB, IKZF1, INSM1, IRAK3, IRF1, IRF2, IRF4, IRF7, IRF9, IRX1, IRX2, IRX3, IRX4, IRX5, ISL1, ISL2, IVNS1ABP, IWS1, JUNB, JUND, JUP, KAT2A, KAT2B, KAT5, KAT6A, KAT6B, KAT8, KCTD15, KDM3A, KDM5A, KDM5B, KIF7, KLF10, KLF11, KLF12, KLF13, KLF14, KLF15, KLF16, KLF2, KLF4, KLF6, KLF7, KLF9, L3MBTL1, LBX1, LBX2, LCOR, LDB1, LEF1, LHX1, LHX2, LHX3, LHX4, LHX5, LHX6, LIF, LMO4, LMX1A, LMX1B, LRP8, LZTS1, MACROH2A1, MAD2L2, MAF, MAFA, MAFB, MAFF, MAFG, MAFK, MAMSTR, MAP3K7, MAPK10, MAPK11, MAPK3, MAPK8, MAPK9, MAZ, MDFI, MDM2, MECOM, MED13, MED14, MED24, MEF2C, MEF2D, MEIS2, MEIS3, MEOX1, METTL21A, MGA, MKX, MLLT10, MLX, MLXIPL, MNT, MNX1, MORF4L1, MRPL36, MSX1, MSX2, MTA1, MTA3, MXI1, MYB, MYBBP1A, MYBL2, MYC, MYCN, MYOD1, MYT1, MYT1L, NAB1, NAB2, NACC2, NCOA6, NEUROD2, NEUROG2, NEUROG3, NF1, NFAT5, NFATC1, NFATC3, NFATC4, NFE2L3, NFIA, NFIB, NFIC, NFIL3, NFIX, NFKB2, NFKBID, NFX1, NFYA, NFYC, NHLH2, NKX1-1, NKX1-2, NKX2-2, NKX2-3, NKX2-5, NKX2-6, NKX2-8, NKX3-2, NKX6-1, NKX6-2, NLRP3, NOCT, NODAL, NOTCH1, NPAS1, NPAS2, NPAS4, NR1D1, NR1D2, NR1H2, NR2E1, NR2F1, NR2F2, NR2F6, NR3C1, NR3C2, NR4A1, NR4A2, NR4A3, NR5A1, NR5A2, NR6A1, NRF1, OCA2, OLIG1, OLIG2, OLIG3, ONECUT1, ONECUT2, ONECUT3, OPTN, ORAI1, OSR1, OTP, OTX1, OTX2, OVOL1, OVOL2, PARD6A, PARP1, PARP10, PAX2, PAX3, PAX5, PAX6, PAX7, PAX8, PBX3, PCBD1, PDGFC, PDLIM1, PELP1, PER2, PGR, PHB1, PHC2, PHF20, PHF5A, PHOX2A, PHTF2, PIAS1, PIM1, PITX1, PITX2, PITX3, PKNOX1, PKNOX2, PLAG1, PLAGL2, POGZ, POLR1G, POLR2C, POLR2E, POU1F1, POU2F3, POU3F1, POU3F2, POU3F3, POU4F1, POU4F2, POU5F1, POU5F2, POU6F1, PPARA, PPARGC1B, PRDM1, PRDM16, PRDM2, PRDM5, PRKAA1, PRKCA, PRKCB, PRKCD, PRKCE, PRKCZ, PRKD1, PRKD2, PRMT2, PRNP, PROX1, PRRX1, PRRX2, PSMA7, PTCH1, PTEN, PTF1A, PTGIS, PTHLH, PUF60, PURA, PURB, PUS1, RAD23B, RARG, RASSF1, RAX, RAX2, RBCK1, RCAN1, RCOR1, RCOR2, RELB, RELT, RERE, REST, REXO4, RFX1, RFX3, RFX8, RIPK1, RIPK4, RNF4, RORA, RORB, RORC, RPS6KA1, RPS6KA4, RREB1, RUNX3, RXRA, SALL1, SALL3, SALL4, SATB2, SCARF1, SCRT1, SEBOX, SETD6, SFRP5, SHH, SHOX2, SIAH1, SIGIRR, SIK1, SIM1, SIM2, SIN3A, SIRT1, SIRT6, SIX2, SIX3, SIX4, SIX5, SKI, SKOR1, SLC2A4RG, SMAD3, SMAD4, SMAD6, SMAD7, SMAD9, SMARCA4, SMARCB1, SMO, SNAI1, SNAI3, SOX1, SOX11, SOX12, SOX13, SOX14, SOX17, SOX2, SOX21, SOX3, SOX4, SOX5, SOX8, SOX9, SP3, SP4, SP5, SP6, SP8, SPEN, SPHK1, SPIB, SRCAP, SREBF1, SRF, STAT3, STAT5B, TACC1, TADA2A, TAF4, TAF6L, TAL1, TBL1X, TBPL1, TBX1, TBX15, TBX2, TBX20, TBX21, TBX3, TBX4, TBX6, TBXT, TCEA2, TCF15, TCF20, TCF21, TCF24, TCF25, TCF3, TCF7, TCF7L1, TCF7L2, TCFL5, TEAD1, TEAD2, TEAD3, TEAD4, TEF, TFAP2A, TFAP2C, TFAP2D, TFAP2E, TFAP4, TFEB, TFEC, TGFB1, TGIF1, TGIF2, THRB, TLE1, TLE4, TLX3, TNFAIP3, TNFRSF10A, TNFRSF11A, TNFRSF4, TONSL, TP53, TP73, TRAF2, TRAF3, TRERF1, TRIB1, TRIM14, TRIM25, TRIM27, TRIM28, TRIM52, TRIM62, TRIM8, TSC22D1, TSC22D2, TSC22D3, TSHZ3, TTC8, TULP4, TUT4, TWIST1, TWIST2, UBC, UBE2I, UBP1, UBR5, UBTF, UNCX, URI1, USF2, UTF1, VAX1, VAX2, VEGFA, VEZF1, VSX2, WDR11, WFS1, WNT1, WNT3A, WNT5A, WWTR1, XBP1, XPO1, YAP1, YBX1, YWHAZ, YY1, ZBTB16, ZBTB20, ZBTB35, ZBTB48, ZC3H12A, ZEB1, ZEB2, ZFAT, ZFHX3, ZFP36L1, ZFP36L2, ZFP37, ZFP42, ZFP90, ZFPM1, ZHX2, ZIC1, ZIC3, ZIC5, ZKSCAN5, ZMYM2, ZNF12, ZNF205, ZNF217, ZNF250, ZNF267, ZNF274, ZNF280D, ZNF292, ZNF311, ZNF320, ZNF354A, ZNF367, ZNF398, ZNF423, ZNF438, ZNF446, ZNF467, ZNF484, ZNF496, ZNF518B, ZNF521, ZNF629, ZNF630, ZNF668, ZNF696, ZNF7, ZNF782, ZNF789, ZSCAN10, ZSCAN18, ZSCAN30, ZXDC

Column: 12864_2016_3077_MOESM2_ESM.xlsx-Sheet_S5-Unnamed_43
Genes (642): ABT1, ADNP, ADNP2, AEBP1, AFF1, AFF4, AHR, AHRR, ALX1, ALX4, ANKRD42, ANXA3, APBB1, APBB2, AR, ARHGAP35, ARHGEF2, ARID3A, ARID5A, ARID5B, ARRB2, ASH1L, ATF1, ATF3, ATF4, ATF7IP, ATF7IP2, ATMIN, ATOH8, BACH1, BACH2, BATF3, BAZ1B, BAZ2A, BCL10, BCL3, BCL6, BCLAF1, BCOR, BEX1, BHLHE40, BHLHE41, BMAL1, BMP7, BMPR1A, BNC2, BRF2, BTAF1, BTG2, CAMK1D, CAMK1G, CAT, CBX5, CCND1, CCND3, CCNH, CDCA4, CDK5, CDYL, CEBPB, CEBPD, CEP162, CERS5, CERS6, CFLAR, CITED2, CLOCK, CLU, CMIP, CMKLR1, CNOT7, CNOT8, COMMD6, CREB1, CREB3, CREB3L1, CREB3L2, CREB3L4, CREB5, CREBBP, CREBRF, CREM, CRTC3, CRY1, CRY2, CSF3, CSRNP1, CTBP1, CTCF, CTDP1, CTNNB1, CTNND1, CUX1, DACT1, DAP, DBP, DBX1, DDX3X, DHX9, DIDO1, DLX2, DMRT1, DPF1, DYRK2, E2F2, E2F3, E2F5, EEF1A1, EGR1, EGR3, ELF1, ELF2, ELK3, ELK4, EN1, EN2, ENO1, ENPP2, EP300, EPAS1, EPHA5, ERCC4, ESR1, ESRRA, ETS1, ETS2, ETV1, ETV3, ETV6, EZH2, FER, FLNA, FOS, FOSB, FOSL2, FOXC1, FOXD1, FOXE1, FOXF1, FOXG1, FOXJ2, FOXK1, FOXK2, FOXL1, FOXL2, FOXO3, FOXP1, FOXP2, FOXP4, FOXS1, FZD1, FZD2, FZD4, GABPA, GABPB1, GAS6, GAS7, GATA6, GATAD2A, GLI1, GLI2, GLI3, GLI4, GLIS2, GLIS3, GPX3, GREM1, GRHL2, GRHL3, GSK3B, GTF2A1, GTF2B, GTF2F2, GTF2H1, GTF2H5, GTF2IRD1, GTF3C1, HAND2, HCFC1, HDAC2, HDAC5, HDAC7, HDAC9, HES1, HES4, HESX1, HEY1, HEY2, HHEX, HIC1, HIF1A, HIPK2, HIVEP1, HIVEP2, HIVEP3, HLX, HMG20A, HMGA2, HMGB1, HMGB2, HMOX1, HNRNPD, HNRNPK, HOMEZ, HOXA2, HOXA4, HOXB1, HOXB4, HOXD4, HRAS, HSF1, HSF2, HTT, ID1, ID2, ID3, IKBKB, IL6, IRAG1, IRAK1, IRF1, IRF7, IRX1, IRX2, IRX3, IRX5, IVNS1ABP, IWS1, JAK2, JMY, JUN, JUNB, JUND, JUP, KAT2B, KAT5, KAT6B, KAT8, KCTD15, KDM3A, KDM5B, KIRREL1, KLF10, KLF11, KLF12, KLF13, KLF14, KLF15, KLF16, KLF2, KLF3, KLF4, KLF5, KLF6, KLF7, KLF9, KRAS, LBX2, LCOR, LDB1, LDB2, LEF1, LMO4, LZTR1, LZTS1, MACROH2A1, MAF, MAFB, MAFF, MAFK, MALT1, MAMSTR, MAPK1, MAPK11, MAPK14, MAPK3, MAPK8, MAZ, MDFIC, MDM2, MECOM, MECP2, MED13, MED14, MED24, MEF2C, MEF2D, MEIS1, MEIS2, MET, MGA, MID1, MKKS, MKX, MLX, MMP14, MNT, MORF4L2, MRPL36, MRTFA, MSRB2, MSX1, MSX2, MTDH, MTF2, MXI1, MYC, MYNN, MYOCD, MYOD1, NAB1, NAB2, NACC2, NCOA6, NCOR1, NFAT5, NFATC1, NFATC2, NFATC3, NFATC4, NFE2L1, NFE2L3, NFIA, NFIB, NFIC, NFIL3, NFIX, NFKB1, NFKB2, NFKBIA, NFX1, NFYC, NGF, NKX6-2, NOC2L, NOCT, NOD1, NOTCH1, NOTCH2, NPAS1, NR1D1, NR2C1, NR2C2, NR2F1, NR2F2, NR2F6, NR3C1, NR4A2, NR4A3, NR5A2, NR6A1, NTHL1, OPTN, ORAI1, ORC6, OSR1, PAX3, PAX6, PAX8, PBX1, PBX3, PCGF2, PDGFC, PDLIM1, PELI1, PER1, PER2, PFDN1, PFDN4, PHC2, PHF20, PHTF2, PIAS4, PIGM, PIM1, PITX1, PKD1, PKNOX1, PKNOX2, PLPP3, PLSCR1, PMF1, POGZ, POU2F1, POU3F1, POU3F2, POU3F3, POU5F2, PPARA, PPARD, PPARGC1A, PPARGC1B, PPP1R13L, PRCC, PRDM1, PRDM14, PRDM5, PRKAA1, PRKCA, PRKCE, PRKCH, PRKD1, PRKD2, PRMT2, PRNP, PROX1, PRRX1, PSMA6, PTCH1, PTEN, PTGIS, PTTG1, PTTG1IP, PURA, PURB, RAB23, RARA, RARG, RB1CC1, RBFOX2, RBPJ, RCAN1, RCOR1, REL, RELB, RELT, RERE, REST, RFX5, RFX8, RGCC, RIOX2, RIPK1, RIPK2, RIPK4, RNF10, RORA, RORB, RREB1, RUNX2, RUNX3, RXRA, SALL1, SATB2, SDCBP, SF1, SGK1, SHOX2, SIAH1, SIK1, SIM1, SIN3A, SIRT1, SIX1, SIX5, SKOR1, SLC2A4RG, SMAD2, SMAD3, SMAD6, SMAD7, SMARCA5, SMARCB1, SNAI1, SNAI2, SNAPC2, SOX11, SOX12, SOX13, SOX2, SOX4, SOX5, SOX6, SOX7, SOX8, SOX9, SP1, SP3, SPEN, SPOP, SRCAP, SREBF1, SREBF2, SRF, SRI, STAT4, STAT5A, STAT5B, STK4, SUB1, SUPT3H, SUPT4H1, SUPT6H, TAB2, TAB3, TACC1, TAF10, TAF1C, TAF4, TAF6L, TAX1BP1, TBK1, TBPL1, TBPL2, TBX2, TBX3, TCF20, TCF25, TCF4, TCF7, TCF7L1, TCF7L2, TCFL5, TEAD1, TEAD2, TEAD3, TEF, TFAM, TFAP2B, TFAP2C, TFAP4, TFB1M, TFCP2L1, TFDP1, TFE3, TGFB1, TGFBR3, TGIF1, TGIF2, THBS1, THRB, TICAM1, TLE1, TLE4, TLR4, TLR9, TNFAIP3, TNFSF18, TNFSF4, TNIP2, TRAF1, TRAF2, TRAF3, TRAF5, TRAF6, TRERF1, TRIB1, TRIB2, TRIM25, TRIM27, TRIM37, TRIM62, TRIM8, TRPS1, TSC22D2, TSC22D3, TSC22D4, TSHZ1, TSHZ3, TTC8, TULP4, TUT4, TWIST1, TWIST2, UBC, UBE2I, UBE2V1, UBP1, UBR5, UBTF, USF1, USF2, VAX2, VDR, VEGFA, VEZF1, WNT5A, WT1, XBP1, YAF2, YAP1, YEATS4, YWHAZ, YY1, ZBTB1, ZBTB16, ZBTB17, ZBTB20, ZBTB35, ZBTB38, ZBTB4, ZC3H12A, ZEB2, ZFHX3, ZFHX4, ZFP36L1, ZFP36L2, ZFP42, ZFPM1, ZFPM2, ZGPAT, ZHX1, ZHX2, ZIC1, ZIC2, ZIC3, ZIC5, ZKSCAN2, ZKSCAN3, ZKSCAN4, ZKSCAN5, ZMYM2, ZMYND8, ZNF146, ZNF217, ZNF225, ZNF24, ZNF260, ZNF274, ZNF280D, ZNF292, ZNF311, ZNF320, ZNF367, ZNF398, ZNF423, ZNF436, ZNF438, ZNF496, ZNF518B, ZNF521, ZNF622, ZNF628, ZNF665, ZNF668, ZNF717, ZNF75D, ZNF782, ZNF789, ZNF83, ZRANB2, ZXDC

Column: 12864_2016_3077_MOESM2_ESM.xlsx-Sheet_S5-Unnamed_44
Genes (645): AATF, ABRA, ABT1, ACOD1, ADAM8, ADD1, ADNP, ADNP2, AEBP1, AFF1, AFF4, AHR, AKNA, ALX1, ALX3, ALX4, ANXA3, APBB2, ARHGEF2, ARID3A, ARID5B, ARRB2, ASH1L, ATF1, ATF3, ATF4, ATF7IP, ATF7IP2, ATG7, BACH1, BACH2, BATF3, BAZ2A, BBS10, BCL10, BCL3, BCL6, BCLAF1, BCOR, BHLHE40, BHLHE41, BIRC2, BMAL1, BMPR1A, BNC1, BNC2, BRD3, BRD7, BRF2, BTAF1, BTG2, BUD31, CAMK1D, CAMK1G, CAVIN1, CBL, CBX5, CCND1, CCND2, CCND3, CCNH, CD19, CD34, CD36, CDCA4, CDCA7L, CDK5, CDKN2A, CDYL, CEBPB, CEBPD, CEBPE, CERS2, CERS5, CERS6, CFLAR, CHD4, CITED2, CITED4, CLOCK, CLU, CMIP, CNOT7, COMMD6, CREB1, CREB3, CREB3L1, CREB3L2, CREB3L4, CREB5, CREBBP, CREBRF, CREM, CRTC3, CRY1, CRY2, CSRNP1, CTBP1, CTDP1, CUX1, DACH1, DACT1, DAP, DBP, DBX1, DDR2, DDX3X, DEDD2, DHX9, DIDO1, DLX2, DMRT1, DMRTB1, DYRK2, E2F1, E2F3, EEF1A1, EGLN1, EGR1, EGR3, EHF, ELF1, ELF2, ELF4, ELK1, ELK3, ELK4, ENC1, ENO1, ENPP2, EP300, EPAS1, ERCC4, ESR2, ESRRA, ETS1, ETS2, ETV1, ETV2, ETV3, ETV5, ETV6, EYA3, FBXW7, FER, FOS, FOSB, FOSL2, FOXF1, FOXG1, FOXJ2, FOXK1, FOXK2, FOXL1, FOXN2, FOXO1, FOXO3, FOXO6, FOXP1, FOXS1, FZD2, FZD4, GABPA, GABPB1, GAS6, GAS7, GATA3, GATA6, GATAD2A, GLI2, GLI3, GLI4, GLIS3, GPBP1, GPBP1L1, GREM1, GSK3B, GTF2A1, GTF2B, GTF2H1, GTF2IRD1, GTF3A, GTF3C1, HAND1, HAND2, HCFC1, HDAC7, HES1, HES4, HEY1, HHEX, HIC1, HIF1A, HIF3A, HIPK2, HIVEP1, HIVEP2, HIVEP3, HLF, HLX, HMG20A, HMGA1, HMGA2, HMGB1, HMGB2, HMOX1, HNRNPD, HNRNPK, HOXA2, HOXA4, HOXB1, HOXB2, HOXB4, HOXB7, HOXC13, HOXC4, HOXC9, HRAS, HSF4, HTT, ID1, ID2, ID3, IKBKB, IL6, IRAK2, IRAK3, IRF1, IRF7, ISL1, ITCH, IVNS1ABP, JAK2, JAZF1, JMY, JUN, JUNB, JUND, JUP, KAT2B, KAT5, KAT6A, KAT6B, KDM3A, KDM5B, KIF7, KLF10, KLF11, KLF12, KLF13, KLF14, KLF15, KLF16, KLF2, KLF4, KLF5, KLF6, KLF7, KLF9, KRAS, LBX2, LCOR, LDB1, LHX2, LMO3, LMO4, LMX1B, LRP8, LZTFL1, LZTR1, MACROH2A1, MAF, MAFF, MAFG, MAFK, MALT1, MAMSTR, MAP3K10, MAPK10, MAPK11, MAPK14, MAPK3, MAPK7, MAPK8, MAVS, MAX, MAZ, MDFIC, MECP2, MED24, MED27, MEF2D, MEIS1, MEIS2, MESP2, MET, MGA, MID1, MIS18BP1, MITF, MLLT10, MLX, MMP14, MNT, MORF4L1, MORF4L2, MRPL36, MRTFA, MSC, MSRB2, MSX2, MTA2, MTDH, MTPN, MXI1, MYC, MYNN, NAB1, NAB2, NACC2, NCOA1, NCOA6, NCOR1, NEUROD2, NFAT5, NFATC1, NFATC3, NFATC4, NFE2L1, NFE2L3, NFIA, NFIB, NFIC, NFIL3, NFKB1, NFKB2, NFKBIA, NFX1, NFYA, NHLH2, NKX2-3, NLK, NLRC5, NOCT, NOD1, NOTCH1, NOTCH2, NPAS1, NPAS2, NPM1, NR1D1, NR2C1, NR2C2, NR2F1, NR2F2, NR3C1, NR4A2, NR4A3, NR5A2, NR6A1, ORAI1, ORC6, OSR1, PARP1, PATZ1, PAX6, PBX1, PBX3, PCBD1, PCNA, PDGFC, PDLIM1, PER1, PER2, PFDN1, PHC2, PHF1, PHF20, PHOX2A, PHTF2, PIAS1, PIAS4, PIDD1, PIM1, PITX1, PITX2, PKD1, PKD2, PKNOX1, PLAGL2, PLPP3, PMF1, POGZ, POU2F1, POU2F2, POU3F2, POU5F1B, PPARA, PPARGC1B, PPP1R13L, PRCC, PRDM1, PRDX3, PRKAA1, PRKCA, PRKCH, PRKCQ, PRKD1, PRKD2, PRNP, PRRX1, PSMA6, PTCH1, PTGIS, PTHLH, PTTG1, PTTG1IP, RAB23, RAD23B, RAF1, RARA, RARG, RBBP8, RBPJ, RCOR1, RCOR2, REL, RELB, RELT, RERE, REST, RFX3, RFX5, RFX8, RGCC, RIPK2, RNF10, RORB, RPS27A, RPTOR, RREB1, RUNX2, RXRA, RXRB, SALL2, SALL4, SCARF1, SCMH1, SCRT1, SDCBP, SEBOX, SF1, SGK1, SHH, SIAH1, SIK1, SIM1, SIN3A, SIRT1, SIX4, SIX5, SKI, SKOR1, SLC2A4RG, SMAD2, SMAD3, SMAD6, SMAD7, SMARCB1, SNAI1, SNAI2, SNAI3, SNAPC1, SNAPC2, SND1, SOX11, SOX12, SOX13, SOX4, SOX9, SP100, SP3, SPEN, SRCAP, SREBF1, SRF, SRI, STAT1, STAT3, STAT5B, STAT6, STK4, SUB1, SUPT3H, TAB1, TAB2, TACC1, TAF10, TAF1C, TAF4, TAF6L, TARDBP, TAX1BP1, TBK1, TBL1X, TBPL2, TBX18, TBX19, TBX2, TBX20, TBX3, TBX4, TCF4, TCF7L1, TCF7L2, TCFL5, TEAD1, TEAD2, TEAD3, TEF, TFAM, TFAP2A, TFAP2E, TFAP4, TFB1M, TFCP2L1, TFE3, TFEB, TFEC, TGFB1, TGFBR3, TGIF1, TGIF2, THRB, TICAM1, TLE1, TLR9, TMEM229A, TNFAIP3, TNFSF13B, TNFSF18, TP53, TRAF3, TRAF6, TRERF1, TRIB1, TRIB2, TRIM25, TRIM31, TRIM32, TRIM37, TRIM38, TRIM62, TRIM8, TRPS1, TSC22D2, TSC22D3, TSHZ3, TULP4, TUT4, TWIST1, TXN, UBB, UBC, UBE2I, UBE2V1, UBR5, UBTF, USF2, VEGFA, VEZF1, WNT5A, WT1, WWP2, WWTR1, XPC, XRCC5, YAP1, YBX1, YEATS4, YWHAZ, YY1, ZBTB1, ZBTB16, ZBTB17, ZBTB20, ZBTB35, ZBTB38, ZC3H12A, ZEB1, ZEB2, ZFAT, ZFHX3, ZFHX4, ZFP36L1, ZFP36L2, ZFP82, ZFPM1, ZFPM2, ZGPAT, ZHX1, ZHX2, ZHX3, ZKSCAN3, ZKSCAN4, ZKSCAN5, ZMYM2, ZMYND8, ZNF133, ZNF148, ZNF217, ZNF219, ZNF225, ZNF24, ZNF263, ZNF274, ZNF280D, ZNF281, ZNF292, ZNF302, ZNF320, ZNF367, ZNF384, ZNF397, ZNF398, ZNF436, ZNF438, ZNF444, ZNF446, ZNF449, ZNF488, ZNF496, ZNF518B, ZNF521, ZNF628, ZNF668, ZNF696, ZNF699, ZNF7, ZNF782, ZNF789, ZNF808, ZNF83, ZSCAN22, ZXDC
